Gene lists read by software from the paper's tables and supplementary files (Rummagene). Names were converted to human gene symbols, whatever the organism studied; row order is not kept.

Genes (16): SNRNP200, SF3B3, PRPF6, TMEM171, PRPF38A, SEC13, LSM3, USP39, DCP2, SUPT5H, SNU13, DBR1, PRPF8, TRA2B, PTBP1, BUD13
Column: mbio.02575-21-sd002.xlsx-Categories_for_Fig7-Name_1

Genes (36): GCN1, RPL38, RPL31, RPL32, EIF3F, EIF3A, RPS18, RPS3A, RPS11, RPS21, EIF3G, DDX1, RPLP1, RPL3, EIF3D, MPHOSPH10, SRP54, NOP56, KRI1, EIF4G1, RPL4, EIF5, RPS16, RPS4X, RPL5, RPL6, NOP58, SEC63, RPS15, CNOT1, RPS2, EIF3I, EIF3B, ABCE1, RPS10, EIF5A
Column: mbio.02575-21-sd002.xlsx-Categories_for_Fig7-Name_2

Genes (14): SASS6, CETN2, RPA1, UBC, HAT1, AURKB, RFC4, MUS81, RANBP1, RACK1, RFC5, RFC1, RAN, MCM4
Column: mbio.02575-21-sd002.xlsx-Categories_for_Fig7-Name_3

Paper: PMC8561384
